Source: Rummagene, which extracts columns of genes from supplementary tables. Genes are given as human symbols even where the study used another organism, and not in the table's order.

Genes (27): ALDOA MAPK3 KIF22 PPP4C PAGR1 C16orf54 ZG16 TMEM219 SEZ6L2 PRRT2 ASPHD1 TLCD3B TAOK2 GDPD3 TBX6 INO80E FIMP1 QPRT MAZ CORO1A DOC2A YPEL3 KCTD13 CDIPT MVP HIRIP3 SPN
Column: MGG3-8-e1485-s001.docx-0-Gene_symbol
Caption: were designed to tile along the exon regions of the 16p11.2 interval genes (Table **S1**)  Table S1‐S3‐Fig S1  Click here for additional data file

Genes (23): DPP4 DUSP1 BCL2L11 RSAD2 DUSP4 GRK5 JUN THBS1 ATP6AP2 SLC6A4 EGR1 FOS GBP2 ERRFI1 GNAQ CHUK YES1 C3 IL1R1 NR4A3 HMGCR GCLC HMOX1
Column: MGG3-8-e1485-s001.docx-2-Molecule_Name
Caption: were designed to tile along the exon regions of the 16p11.2 interval genes (Table **S1**)  Table S1‐S3‐Fig S1  Click here for additional data file

Paper: PMC7667312
